Paper: PMC4226480
Source: Rummagene, which extracts columns of genes from supplementary tables. Genes are given as human symbols even where the study used another organism, and not in the table's order.

Column: pone.0112145.pdf-1-Unnamed_1
Genes (5): MSH2, MSH4, MSH5, MSH6, SKIC8
